Gene lists read by software from the paper's tables and supplementary files (Rummagene). Names were converted to human gene symbols, whatever the organism studied; row order is not kept.

Genes (822): AADAC, ABCA1, ABCA13, ABCA2, ABCC1, ABCC11, ABCC2, ABCC4, ABCG1, ABCG5, ABCG8, ABHD2, ABTB2, ACACB, ACADSB, ACAP3, ACMSD, ACP7, ACSL1, ADAM20, ADGRF4, ADGRG1, ADGRG5, ADGRL2, AFAP1L1, AFF2, AGAP4, AGMAT, AGMO, AGXT2, AICDA, AIM2, AK4, AKAP12, AKAP6, AKR1B10, AKR7A3, ALDH1A1, ALDH3A1, ALDH3A2, ALDH4A1, ALKAL2, ALOX15B, ALPK2, AMACR, AMOTL2, ANGPTL2, ANK3, ANKRD13B, ANO1, ANO3, ANTXR1, AOX1, AP1S3, AP2B1, APOA1, APOB, APPL2, AREL1, ARFGEF2, ARHGAP21, ARHGAP35, ARHGEF2, ARHGEF26, ARL5B, AS3MT, ASAP1, ASGR1, ASGR2, ASXL2, ATP11A, ATP7B, ATP8B4, ATXN7, AUTS2, AXDND1, B3GALNT1, B4GALNT2, BAHCC1, BAIAP2L2, BBX, BCL9L, BDH1, BLTP2, BLTP3B, BMP1, BMP2K, BMPR1A, BRCA1, BTBD8, BTRC, C11orf96, C5orf24, C8A, C8orf74, CA12, CA2, CA9, CALD1, CAND2, CAPN11, CAPN13, CAPN6, CAPZA3, CARNS1, CATSPER2, CATSPERT, CCDC141, CCDC93, CCDC9B, CCNG2, CCNK, CCNYL1, CCR2, CD160, CD1D, CD300LB, CD36, CD69, CD96, CDC27, CDH1, CDH16, CDH26, CDH4, CDHR2, CDHR5, CDK15, CELF2, CEP295, CEP97, CERKL, CERS2, CES2, CFAP20DC, CH25H, CHL1, CHN1, CHRNA2, CHRNA5, CHRNA6, CHST4, CKMT1B, CKMT2, CLDN18, CLEC18B, CLEC4E, CLEC5A, CLIP4, CLOCK, CLUH, CNKSR3, CNTFR, CNTNAP5, COL4A3, COL4A4, CPB2, CPD, CPEB4, CPNE6, CPT1A, CR1, CRACD, CREB1, CREBRF, CRYBG2, CST4, CTNND2, CTTNBP2NL, CXCR2, CXCR4, CYP1A1, CYP1B1, CYP2B6, CYP2C19, CYP2C9, CYP2S1, CYP3A4, CYP3A7, CYP4B1, CYP4F2, CYP4F3, CYP8B1, CYRIA, CYSLTR2, DAPP1, DBN1, DCAF12L1, DCDC1, DCHS2, DCX, DDHD1, DDI2, DENND3, DENND5A, DEPDC1B, DGAT2, DGKD, DGKE, DGKH, DICER1, DIO1, DIPK1A, DIRAS2, DISP1, DLAT, DLEC1, DNAH10, DNAJB14, DNAJC16, DNAJC6, DNM1, DPP10, DPYS, DRAM1, DUOX1, DUSP1, DUSP5, ECM1, EDARADD, EDC3, EEA1, EEIG1, EFCAB12, EFCAB8, EFHD1, EFTUD2, EGR2, EGR3, EIF4G2, ELK4, ELMO1, EML1, EMX2, ENAH, ENDOD1, ENTPD4, ENTPD5, ENTPD7, ENTREP1, EPB41, EPB41L4A, EPHA7, EREG, ERI2, ERMP1, ETV1, ETV4, EXOC6, F11R, F13B, FA2H, FABP3, FAM167A, FAM169A, FAM20A, FAM20C, FAM227A, FAS, FAT1, FAXDC2, FBLIM1, FBN1, FBXO10, FBXO39, FBXW10, FCGBP, FCGR2A, FCN1, FFAR4, FGD5, FGF14, FGF19, FGFR1, FHDC1, FLNC, FLVCR2, FNDC3A, FNDC4, FOLH1, FPR2, FST, G6PC1, G6PD, GAB2, GABARAPL1, GABRP, GAD1, GANAB, GARNL3, GAS2L3, GCKR, GCLC, GCLM, GCN1, GCNT4, GCOM1, GDF15, GDPD1, GDPD2, GHRHR, GJA1, GJB2, GJB4, GJB5, GJB6, GK, GLB1L, GLDC, GLIPR1, GLS, GLT1D1, GLYATL2, GMNC, GNB4, GPAM, GPD2, GPI, GPNMB, GPR161, GPR26, GPRIN1, GPX3, GRAMD1B, GRAP, GRIK4, GSTA2, GSTCD, GTF2I, GYS1, H2BC11, HBP1, HDAC4, HDAC9, HEG1, HELZ, HGD, HIVEP2, HMGCS2, HMOX1, HPS5, HRH2, HSDL2, HSPA12A, HSPB8, ICOSLG, IFI27, IFI27L2, IGF2R, IGSF3, IKZF1, IKZF5, IL10RA, IL1A, IL1RAPL1, IL2, IL22RA1, IL36R, IL6ST, IL7R, INPP5D, INVS, IPMK, IQUB, IRF4, ISM1, ITGB8, ITIH1, ITIH3, ITPR3, JCHAIN, KATNAL2, KATNIP, KBTBD8, KCND2, KCNJ10, KCNJ13, KDM5C, KIF5A, KLF8, KLHL13, KLHL24, KLHL3, KLHL31, KLK6, KLRD1, KSR1, LAMP2, LCORL, LDHB, LDLRAD1, LIF, LIMCH1, LIMD1, LINGO2, LMBRD2, LONP2, LRAT, LRATD1, LRP1, LRP11, LRP12, LRP2, LRRC4, LRRN1, MAB21L2, MAML1, MAN2A1, MANEA, MAP2, MAP4K2, MAP4K3, MAP7D2, MAPK1, MAPK12, MAPRE2, MBL2, MBNL3, ME1, MED12, MED12L, MEGF9, MEP1B, MFAP3, MFAP3L, MFN2, MGAT3, MGLL, MGRN1, MGST1, MICAL2, MITF, MLLT11, MMRN2, MNMIP1, MOGAT1, MOGAT2, MPEG1, MPHOSPH9, MPPED2, MROH2A, MRTFB, MSANTD1, MTCL1, MTMR4, MUC13, MUC21, MUC5AC, MUCL3, MYBPC1, MYLIP, MYLK, MYO18A, MYO1C, MYO5A, MYO5B, MYO9A, MYOF, MYOT, NAA11, NABP1, NAT8, NAV1, NCR3LG1, NDUFS1, NEB, NEDD4, NEU4, NHSL1, NIN, NINL, NKD1, NNAT, NNT, NOCT, NOX4, NPLOC4, NPY1R, NQO1, NR1I2, NR2C2, NR2F1, NRG2, NSUN6, NTM, NUDT4, NUDT4B, NUFIP2, NUTM1, NXPE3, NXPH1, OAT, ODAD3, OLFM2, ONECUT3, OPA1, OSBPL10, OTUB2, PAG1, PAH, PALS2, PANK1, PANX2, PAPLN, PAQR3, PAQR5, PARM1, PCDH19, PCDH7, PCDHA13, PCDHAC1, PCDHAC2, PCDHB13, PCDHGA12, PCK1, PCOLCE2, PCSK5, PCYT1A, PDZD7, PFKM, PGD, PGLYRP2, PHEX, PHLPP2, PI16, PIAS2, PICALM, PIGN, PIK3C2G, PIK3R1, PIK3R3, PIK3R5, PIPOX, PITPNM2, PLA2G6, PLA2G7, PLA2R1, PLCG1, PLCG2, PLD1, PLEKHM3, PLK2, PLOD2, PLP1, PLPBP, PLTP, PLXNA1, PLXNA3, PLXNB2, PLXNB3, PLXNC1, POC1B-GALNT4, POLR1A, POLR2A, POU3F4, PPARA, PPARG, PPARGC1A, PPARGC1B, PPIP5K1, PPM1K, PPP1R16B, PPP1R1C, PRAP1, PRDM1, PRDM6, PROM2, PRR11, PRSS23, PRUNE2, PSCA, PTCD3, PTPRB, PTPRC, PTPRD, PTPRH, PUS7L, PVR, QSER1, RAB11FIP2, RAB11FIP3, RAB30, RAB3A, RAB3B, RAB8B, RAPGEF2, RAPGEF6, RASD1, RAVER1, RBP4, RDH12, RDX, RECQL5, RFX5, RGPD8, RGS1, RGS5, RHOF, RIMS1, RND1, RNF19A, RNF213, RNPC3, RPS6KL1, RPTOR, RSPRY1, RTN1, RUBCN, S100P, SACK1A, SAMD15, SAMD4A, SAMSN1, SATB2, SCARA5, SCN8A, SCNN1B, SCYL2, SDS, SEC23A, SEC24A, SEMG1, SERPINA5, SERPINB9, SERPIND1, SGK2, SIK2, SIPA1L3, SIRPB1, SIRPB2, SKIC3, SLC10A2, SLC11A1, SLC12A2, SLC12A7, SLC12A8, SLC13A1, SLC17A3, SLC1A7, SLC22A25, SLC24A4, SLC25A16, SLC26A3, SLC2A1, SLC2A4, SLC2A9, SLC30A10, SLC36A1, SLC38A2, SLC39A10, SLC43A3, SLC45A2, SLC46A3, SLC47A1, SLC4A11, SLC4A7, SLC4A8, SLC51A, SLC5A3, SLC6A1, SLC6A19, SLC6A6, SLC7A6, SLC9A2, SLC9A3, SLCO1B1, SMAD9, SMARCC2, SMLR1, SMPD3, SMTN, SPAG9, SPATS2, SPOCK2, SPRR1A, SPRR1B, SPRR3, SPTLC3, SRGAP2B, SRGAP3, SRL, SRPX2, SSH1, SSUH2, ST3GAL4, ST6GAL2, STAM, STK10, STK17B, STK36, STON2, STPG2, STXBP4, SULT1C4, SYNGAP1, SYNPO2, SYT13, SYT2, TAT, TBATA, TBC1D4, TBC1D8, TBX18, TBX3, TCN2, TCP11L2, TDO2, TENM1, TEX2, TFR2, TGM3, THAP6, THSD7A, TLCD4, TLE4, TLR1, TLR6, TMCC3, TMEM116, TMEM135, TMEM150B, TMEM150C, TMEM151A, TMEM156, TMEM182, TMEM184B, TMEM238L, TMEM38B, TMEM63B, TMEM86B, TMPRSS2, TNFRSF10C, TNFRSF19, TNFSF15, TNFSF9, TNP2, TNPO2, TNRC6B, TPP1, TPST1, TRAF6, TRAPPC10, TRAT1, TRIM25, TRIM29, TRIM39, TRIM9, TRPM3, TRPM7, TRPS1, TSKU, TTBK1, TTC23L, TTF2, TTLL2, TTN, TVP23C-CDRT4, TXNRD1, TYRO3, UBA6, UBE2E2, UBE2Q2, UBXN7, UGT1A10, UGT1A4, UGT1A6, UGT1A8, UGT1A9, UGT2B10, UGT2B11, UGT2B28, UGT2B7, UGT8, ULK2, UNC13A, UNC5B, UNC80, UNC93A, USP22, USP35, UST, UTS2B, VANGL1, VAT1L, VCAN, VDR, VPS53, VPS9D1, VSIG1, VSIG10L, VTN, VWA5B1, VWA8, WASHC4, WDR44, WDR81, WIPF1, WNK1, XPO5, XRN1, XYLB, ZDHHC20, ZFX, ZIC1, ZNF107, ZNF254, ZNF257, ZNF365, ZNF382, ZNF43, ZNF626, ZNF641, ZNF676, ZNF678, ZNF681, ZNF699, ZNF724, ZNF860, ZPLD1, ZSCAN1, ZSCAN23, ZSCAN31
Column: HEP-73-247-s009.xlsx-CBD_GBD_Upreg_vs_PancD-ENSG_ID
Caption: be GBD specific, 967 PancD specific, and 256 CBD specific (Fig. 3B; Supporting File **S2**)  File S2  Click here for additional data file

Genes (836): AADAC, ABCA1, ABCA13, ABCA2, ABCC1, ABCC11, ABCC2, ABCC4, ABCG1, ABCG5, ABCG8, ABHD2, ABTB2, ACACB, ACADSB, ACAP3, ACMSD, ACP7, ACSL1, ADAM20, ADGRF4, ADGRG1, ADGRG5, ADGRL2, AFAP1L1, AFF2, AGAP4, AGMAT, AGMO, AGXT2, AICDA, AIM2, AK4, AKAP12, AKAP6, AKR1B10, AKR7A3, ALDH1A1, ALDH3A1, ALDH3A2, ALDH4A1, ALKAL2, ALOX15B, ALPK2, AMACR, AMOTL2, ANGPTL2, ANK3, ANKRD13B, ANO1, ANO3, ANTXR1, AOX1, AP1S3, AP2B1, APOA1, APOB, APPL2, AREL1, ARFGEF2, ARHGAP21, ARHGAP35, ARHGEF2, ARHGEF26, ARL5B, AS3MT, ASAP1, ASGR1, ASGR2, ASXL2, ATP11A, ATP7B, ATP8B4, ATXN7, AUTS2, AXDND1, B3GALNT1, B4GALNT2, BAHCC1, BAIAP2L2, BBX, BCL9L, BDH1, BLTP2, BLTP3B, BMP1, BMP2K, BMPR1A, BRCA1, BTRC, C11orf96, C5orf24, C8A, C8orf74, CA12, CA2, CA9, CALD1, CAND2, CAPN11, CAPN13, CAPN6, CAPZA3, CARNS1, CATSPER2, CATSPERT, CCDC141, CCDC93, CCDC9B, CCNG2, CCNK, CCNYL1, CCR2, CD160, CD1D, CD300LB, CD36, CD69, CD96, CDC27, CDH1, CDH16, CDH26, CDH4, CDHR2, CDHR5, CDK15, CELF2, CEP295, CEP97, CERKL, CERS2, CES2, CFAP20DC, CH25H, CHL1, CHN1, CHRNA2, CHRNA5, CHRNA6, CHST4, CKMT1B, CKMT2, CLDN18, CLEC18B, CLEC4E, CLEC5A, CLIP4, CLOCK, CLUH, CNKSR3, CNTFR, CNTNAP5, COL4A3, COL4A4, CPB2, CPD, CPEB4, CPNE6, CPT1A, CR1, CRACD, CREB1, CREBRF, CRYBG2, CST4, CTNND2, CTTNBP2NL, CXCR2, CXCR4, CYP1A1, CYP1B1, CYP2B6, CYP2C19, CYP2C9, CYP2S1, CYP3A4, CYP3A7, CYP4B1, CYP4F2, CYP4F3, CYP8B1, CYRIA, CYSLTR2, DAPP1, DBN1, DCAF12L1, DCDC1, DCHS2, DCX, DDHD1, DDI2, DENND3, DENND5A, DEPDC1B, DGAT2, DGKD, DGKE, DGKH, DICER1, DIO1, DIPK1A, DIRAS2, DISP1, DLAT, DLEC1, DNAH10, DNAJB14, DNAJC16, DNAJC6, DNM1, DPP10, DPYS, DRAM1, DUOX1, DUSP1, DUSP5, ECM1, EDARADD, EDC3, EEA1, EEIG1, EFCAB12, EFCAB8, EFHD1, EFTUD2, EGR2, EGR3, EIF4G2, ELK4, ELMO1, EML1, EMX2, ENAH, ENDOD1, ENTPD4, ENTPD5, ENTPD7, ENTREP1, EPB41, EPB41L4A, EPHA7, EREG, ERI2, ERMP1, ETV1, ETV4, EXOC6, F11R, F13B, FA2H, FABP3, FAM167A, FAM169A, FAM20A, FAM20C, FAM227A, FAS, FAT1, FAXDC2, FBLIM1, FBN1, FBXO10, FBXO39, FBXW10, FCGBP, FCGR2A, FCN1, FFAR4, FGD5, FGF14, FGF19, FGFR1, FHDC1, FLNC, FLVCR2, FNDC3A, FNDC4, FOLH1, FPR2, FST, G6PC1, G6PD, GAB2, GABARAPL1, GABRP, GAD1, GANAB, GARNL3, GAS2L3, GCKR, GCLC, GCLM, GCN1, GCNT4, GCOM1, GDF15, GDPD1, GDPD2, GHRHR, GJA1, GJB2, GJB4, GJB5, GJB6, GK, GLB1L, GLDC, GLIPR1, GLS, GLT1D1, GLYATL2, GMNC, GNB4, GPAM, GPD2, GPI, GPNMB, GPR161, GPR26, GPRIN1, GPX3, GRAMD1B, GRAP, GRIK4, GSTA2, GSTCD, GTF2I, GYS1, H2BC11, HBP1, HDAC4, HDAC9, HEG1, HELZ, HGD, HIVEP2, HMGCS2, HMOX1, HPS5, HRH2, HSDL2, HSPA12A, HSPB8, ICOSLG, IFI27, IFI27L2, IGF2R, IGSF3, IKZF1, IKZF5, IL10RA, IL1A, IL1RAPL1, IL2, IL22RA1, IL36R, IL6ST, IL7R, INPP5D, INVS, IPMK, IQUB, IRF4, ISM1, ITGB8, ITIH1, ITIH3, ITPR3, JCHAIN, KATNAL2, KATNIP, KBTBD8, KCND2, KCNJ10, KCNJ13, KDM5C, KIF5A, KLF8, KLHL13, KLHL24, KLHL3, KLHL31, KLK6, KLRD1, KSR1, LAMP2, LCORL, LDHB, LDLRAD1, LIF, LIMCH1, LIMD1, LINGO2, LMBRD2, LONP2, LRAT, LRATD1, LRP1, LRP11, LRP12, LRP2, LRRC4, LRRN1, MAB21L2, MAML1, MAN2A1, MANEA, MAP2, MAP4K2, MAP4K3, MAP7D2, MAPK1, MAPK12, MAPRE2, MBL2, MBNL3, ME1, MED12, MED12L, MEGF9, MEP1B, MFAP3, MFAP3L, MFN2, MGAT3, MGLL, MGRN1, MGST1, MICAL2, MITF, MLLT11, MMRN2, MNMIP1, MOGAT1, MOGAT2, MPEG1, MPHOSPH9, MPPED2, MROH2A, MRTFB, MSANTD1, MT-ATP6, MT-ATP8, MT-CO1, MT-CO2, MT-CYB, MT-ND1, MT-ND2, MT-ND4, MT-ND4L, MT-ND5, MT-ND6, MTCL1, MTMR4, MUC13, MUC21, MUC5AC, MUCL3, MYBPC1, MYLIP, MYLK, MYO18A, MYO1C, MYO5A, MYO5B, MYO9A, MYOF, MYOT, NAA11, NABP1, NAT8, NAV1, NCR3LG1, NDUFS1, NEB, NEDD4, NEU4, NHSL1, NIN, NINL, NKD1, NNAT, NNT, NOCT, NOX4, NPBWR1, NPLOC4, NPY1R, NQO1, NR1I2, NR2C2, NR2F1, NRG2, NSUN6, NTM, NUDT4, NUDT4B, NUFIP2, NUTM1, NXPE3, NXPH1, OAT, ODAD3, OLFM2, ONECUT3, OPA1, OSBPL10, OTUB2, PAG1, PAH, PALM2AKAP2, PANK1, PANX2, PAPLN, PAQR3, PAQR5, PARM1, PCDH19, PCDH7, PCDHA13, PCDHAC1, PCDHAC2, PCDHB13, PCDHGA12, PCK1, PCOLCE2, PCSK5, PCYT1A, PDZD7, PFKM, PGD, PGLYRP2, PHEX, PHLPP2, PI16, PIAS2, PICALM, PIGN, PIK3C2G, PIK3R1, PIK3R3, PIK3R5, PIPOX, PITPNM2, PLA2G6, PLA2G7, PLA2R1, PLCG1, PLCG2, PLD1, PLEKHM3, PLK2, PLOD2, PLP1, PLPBP, PLTP, PLXNA1, PLXNA3, PLXNB2, PLXNB3, PLXNC1, POC1B-GALNT4, POLR1A, POLR2A, POU3F4, PPARA, PPARG, PPARGC1A, PPARGC1B, PPIP5K1, PPM1K, PPP1R16B, PPP1R1C, PRAP1, PRDM1, PRDM6, PROM2, PRR11, PRSS23, PRUNE2, PSCA, PTCD3, PTPRB, PTPRC, PTPRD, PTPRH, PUS7L, PVR, QSER1, RAB11FIP2, RAB11FIP3, RAB30, RAB3A, RAB3B, RAB8B, RAPGEF2, RAPGEF6, RASD1, RAVER1, RBP4, RDH12, RDX, RECQL5, RFX5, RGPD8, RGS1, RGS5, RHOF, RIMS1, RND1, RNF19A, RNF213, RNPC3, RPS6KL1, RPTOR, RSPRY1, RTN1, RUBCN, S100P, SACK1A, SAMD15, SAMD4A, SAMSN1, SATB2, SCARA5, SCN8A, SCNN1B, SCYL2, SDS, SEC23A, SEC24A, SEMG1, SERPINA5, SERPINB9, SERPIND1, SGK2, SIK2, SIPA1L3, SIRPB1, SIRPB2, SKIC3, SLC10A2, SLC11A1, SLC12A2, SLC12A7, SLC12A8, SLC13A1, SLC17A3, SLC1A7, SLC22A25, SLC24A4, SLC25A16, SLC26A3, SLC2A1, SLC2A4, SLC2A9, SLC30A10, SLC36A1, SLC38A2, SLC39A10, SLC43A3, SLC45A2, SLC46A3, SLC47A1, SLC4A11, SLC4A7, SLC4A8, SLC51A, SLC5A3, SLC6A1, SLC6A19, SLC6A6, SLC7A6, SLC9A2, SLC9A3, SLCO1B1, SMAD9, SMARCC2, SMLR1, SMPD3, SMTN, SPAG9, SPATS2, SPOCK2, SPRR1A, SPRR1B, SPRR3, SPTLC3, SRGAP2B, SRGAP3, SRL, SRPX2, SSH1, SSUH2, ST3GAL4, ST6GAL2, STAM, STK10, STK17B, STK36, STON2, STPG2, STXBP4, SULT1C4, SYNGAP1, SYNPO2, SYT13, SYT2, TAT, TBATA, TBC1D4, TBC1D8, TBX18, TBX3, TCN2, TCP11L2, TDO2, TENM1, TEX2, TFR2, TGM3, THAP6, THSD7A, TLCD4, TLE4, TLR1, TLR6, TMCC3, TMEM116, TMEM135, TMEM150B, TMEM150C, TMEM151A, TMEM156, TMEM182, TMEM184B, TMEM238L, TMEM38B, TMEM63B, TMEM86B, TMPRSS2, TNFRSF10C, TNFRSF19, TNFSF15, TNFSF9, TNP2, TNPO2, TNRC6B, TPP1, TPST1, TRAF6, TRAPPC10, TRAT1, TRIM25, TRIM29, TRIM39, TRIM9, TRPM3, TRPM7, TRPS1, TSKU, TTBK1, TTC23L, TTF2, TTLL2, TTN, TVP23C-CDRT4, TXNRD1, TYRO3, UBA6, UBE2E2, UBE2Q2, UBXN7, UGT1A10, UGT1A3, UGT1A4, UGT1A5, UGT1A6, UGT1A8, UGT1A9, UGT2B10, UGT2B11, UGT2B28, UGT2B7, UGT8, ULK2, UNC13A, UNC5B, UNC80, UNC93A, USP22, USP35, UST, UTS2B, VANGL1, VAT1L, VCAN, VDR, VPS53, VPS9D1, VSIG1, VSIG10L, VTN, VWA5B1, VWA8, WASHC4, WDR44, WDR81, WIPF1, WNK1, XPO5, XRN1, XYLB, ZDHHC20, ZFX, ZIC1, ZNF107, ZNF117, ZNF254, ZNF257, ZNF365, ZNF382, ZNF43, ZNF626, ZNF641, ZNF676, ZNF678, ZNF681, ZNF699, ZNF724, ZNF860, ZPLD1, ZSCAN1, ZSCAN23, ZSCAN31
Column: HEP-73-247-s009.xlsx-CBD_GBD_Upreg_vs_PancD-Gene_Name
Caption: be GBD specific, 967 PancD specific, and 256 CBD specific (Fig. 3B; Supporting File **S2**)  File S2  Click here for additional data file

Genes (37): AGMO, CLDN18, CST1, CST2, CST4, CYP4A11, ENDOD1, GABRP, GJB5, GPC6, HOXB2, HOXB3, IFI27, IL1RAPL1, ITGA1, KAZN, LDHB, LRAT, NCCRP1, NR2F1, NUDT4, PAH, PIK3C2G, PLXNB3, RAB3B, RBM46, SACK1A, SCGB3A2, SERPINA5, ST3GAL4, ST6GAL2, TMEM116, TMEM169, UBE2E2, UST, WRN, ZNF626
Column: HEP-73-247-s005.xlsx-CBD-Genes_Upregulated_in_both_CBD_Tissue_and_Organoids
Caption: genes previously identified in their corresponding primary tissues (Fig. 4E; Supporting Files S7 and **S8**)  File S8  Click here for additional data file

Genes (38): AGMO, CLDN18, CST1, CST2, CST4, CYP4A11, ENDOD1, GABRP, GJB5, GPC6, HOXB2, HOXB3, IFI27, IL1RAPL1, ITGA1, KAZN, LDHB, LRAT, NCCRP1, NPBWR1, NR2F1, NUDT4, PAH, PIK3C2G, PLXNB3, RAB3B, RBM46, SACK1A, SCGB3A2, SERPINA5, ST3GAL4, ST6GAL2, TMEM116, TMEM169, UBE2E2, UST, WRN, ZNF626
Column: HEP-73-247-s005.xlsx-CBD-Unnamed_1
Caption: genes previously identified in their corresponding primary tissues (Fig. 4E; Supporting Files S7 and **S8**)  File S8  Click here for additional data file

Genes (29): ANKRD65, CDH2, CDX2, CLDN10, CRISP3, DSCAML1, ENTPD3, FER1L6, FLRT2, FOLR1, GATA4, HDGFL3, HMX2, HOXB2, HOXB3, ISL1, KCTD8, LOXL4, MATN2, PDLIM4, PTK7, RARRES2, RASL11A, RERG, SHISA2, ST8SIA3, STOX2, TCN1, WNK2
Column: HEP-73-247-s005.xlsx-CBD-Unnamed_3; HEP-73-247-s005.xlsx-CBD-Unnamed_4
Caption: genes previously identified in their corresponding primary tissues (Fig. 4E; Supporting Files S7 and **S8**)  File S8  Click here for additional data file

Genes (101): ABCC2, ACKR2, AGMO, AKR1C2, ALKAL2, APBB1IP, APLP1, ATP7B, CAPN13, CCNA1, CHST4, CKMT2, CLDN18, COL18A1, COL4A3, COL4A4, CST4, CYP2S1, DAPP1, DEPDC1B, DOC2B, DPP10, DRAM1, ECE1, EEF1A2, EMX2, ENDOD1, F2, FGD5, FGF12, GAL3ST2, GJA1, GJB5, GLUD2, GRAP, HSD17B11, IFI27, IL1RAPL1, ISG20, KLK11, LRAT, MANEA, MID2, MOCS1, MOGAT1, MX2, MYO18A, NEU4, NR1I2, NR2F1, NRG2, NUDT19, NUDT4, PAH, PCDHA13, PCK1, PFN2, PIK3C2G, PLA2G2F, PLAG1, PLXNB3, PON3, PPP1R14D, PSCA, PTGIS, REC8, RTN1, S100P, S1PR2, SACK1A, SCN8A, SERPINA5, SHC1, SLC12A8, SLC15A1, SLC19A3, SLC2A1, SLC4A8, SLC9A4, SMPD3, SNN, SOX17, SPP1, ST3GAL4, ST6GAL2, TBATA, TLR4, TMEM116, TMEM150B, TMEM151A, TMEM273, TNFRSF1B, TRPS1, TRPV2, UBE2E2, UGT1A10, UNC93A, VSIG1, WIPF3, ZBED2, ZNF680
Column: HEP-73-247-s005.xlsx-GBD-Genes_Upregulated_in_both_GBD_Tissue_and_Organoids; HEP-73-247-s005.xlsx-GBD-Unnamed_1
Caption: genes previously identified in their corresponding primary tissues (Fig. 4E; Supporting Files S7 and **S8**)  File S8  Click here for additional data file

Genes (31): ABCC2, ADRA2A, APBB1IP, BTNL9, CAPN13, CCDC33, CTTNBP2, ECM1, EMX2, FGF12, GLUD2, KCNJ12, LPAR6, MOCS1, MOGAT1, NEU4, NR1I2, PPP1R14D, RTN1, SLC15A3, SLC1A7, SLC9A4, SOX13, TMEM150B, TMEM273, TRPV2, UGT1A6, UNC93A, VIL1, WIPF3, ZIC1
Column: HEP-73-247-s005.xlsx-GBD-Unnamed_3; HEP-73-247-s005.xlsx-GBD-Unnamed_4
Caption: genes previously identified in their corresponding primary tissues (Fig. 4E; Supporting Files S7 and **S8**)  File S8  Click here for additional data file

Genes (78): ACHE, ADCY5, ANKRD65, BDKRB2, C6, CCN2, CCN3, CDH17, CDX2, CEACAM7, CEACAM8, CHGA, CHGB, CLDN10, CRISP3, DSC3, DZIP1, ENTPD3, EYA2, FER1L6, FLRT2, FMOD, FOLR1, FZD8, GALNT12, GATM, HDGFL3, HEPACAM2, HEPH, HMX2, HSPB1, ID4, KCTD8, LAMP5, LYZ, MEIS1, MGAM2, MT1F, MYO3A, NALF1, NKX6-1, NUPR1, OTC, OTOP3, PCSK1, PDLIM4, PDX1, PF4, PPA1, PPP1R1B, PRKACB, PRKG1, PTK7, RASL11A, RBP1, RERG, RPS25, SCTR, SIM1, SLC38A5, SNAI2, SPINK1, SST, ST8SIA3, SVIP, SYTL2, TCN1, TFF2, TFF3, TMPRSS13, TNFRSF11B, TNFSF13B, TRIM54, TSPAN7, VNN2, VWA2, WDR72, WNK2
Column: HEP-73-247-s005.xlsx-PancD-Genes_Upregulated_in_both_PancD_Tissue_and_Organoids
Caption: genes previously identified in their corresponding primary tissues (Fig. 4E; Supporting Files S7 and **S8**)  File S8  Click here for additional data file

Genes (77): ACHE, ADCY5, ANKRD65, BDKRB2, C6, CCN2, CDH17, CDX2, CEACAM7, CEACAM8, CHGA, CHGB, CLDN10, CRISP3, DSC3, DZIP1, ENTPD3, EYA2, FER1L6, FLRT2, FMOD, FOLR1, FZD8, GALNT12, GATM, HDGFL3, HEPACAM2, HEPH, HMX2, HSPB1, ID4, KCTD8, LAMP5, LYZ, MEIS1, MGAM2, MT1F, MYO3A, NALF1, NKX6-1, NUPR1, OTC, OTOP3, PCSK1, PDLIM4, PDX1, PF4, PPA1, PPP1R1B, PRKACB, PRKG1, PTK7, RASL11A, RBP1, RERG, RPS25, SCTR, SIM1, SLC38A5, SNAI2, SPINK1, SST, ST8SIA3, SVIP, SYTL2, TCN1, TFF2, TFF3, TMPRSS13, TNFRSF11B, TNFSF13B, TRIM54, TSPAN7, VNN2, VWA2, WDR72, WNK2
Column: HEP-73-247-s005.xlsx-PancD-Unnamed_1
Caption: genes previously identified in their corresponding primary tissues (Fig. 4E; Supporting Files S7 and **S8**)  File S8  Click here for additional data file

Genes (34): ACVRL1, ADRA2A, AP2A2, C1orf122, CALML4, CCL15, CDH17, CDX2, CHGA, CHGB, CRISP3, DOHH, FAM3B, FMOD, GGT6, HEPH, INSM1, LAMP5, MCRIP2, MEIS1, MYO3A, NKX6-1, OTC, PLEKHS1, PPA1, PPP1R1B, RPP25, RPS25, SCGN, SIM1, SMIM32, SPINK1, SST, SURF6
Column: HEP-73-247-s005.xlsx-PancD-Unnamed_3; HEP-73-247-s005.xlsx-PancD-Unnamed_4
Caption: genes previously identified in their corresponding primary tissues (Fig. 4E; Supporting Files S7 and **S8**)  File S8  Click here for additional data file

Genes (185): ABCB1, ACHE, ACVRL1, ACY3, ADAMTS14, ADARB2, ADCY5, ADRA2A, AGMO, AGT, AKAP19, AP2A2, APLP1, AQP4, ATOSA, ATP13A5, ATP2A3, B3GNT7, BASP1, BCO1, BHLHE41, C1orf122, CALML4, CCDC17, CCL15, CCNA1, CCR1, CD70, CDH17, CDH22, CDX2, CHGA, CHGB, CLDN18, CLRN3, CNR1, CNTNAP3B, CPLX1, CRISP3, CST1, CST2, CST4, CXCL12, CXCL5, CYP3A4, CYP4A11, DDX60, DOC2B, DOHH, EEF1A2, ELK3, ENDOD1, ENPP2, ENPP5, EPHA10, FAM3B, FBLN7, FFAR4, FGD3, FLI1, FMOD, FSIP1, FSTL4, GABRP, GALNT8, GATA4, GATM, GGT6, GJB5, GP2, GPC6, HEPACAM2, HEPH, HLF, HOXB2, HOXB3, HOXB4, HPX, HS3ST1, IFI27, IGSF1, IL1RAPL1, IL33R, INSM1, IRX2, ITGA1, ITIH2, KAZN, KCNJ15, KCNQ4, KLK11, LAMP5, LDHB, LEPR, LGALS1, LGALS4, LHFPL7, LPL, LRAT, LRRC17, LRRC19, LYZ, MCCC1, MCRIP2, MEIS1, MGAM2, MLC1, MS4A8, MT1M, MXRA5, MYO1A, MYO3A, NBR1, NCCRP1, NEURL1, NID2, NKX6-1, NR2F1, NUDT19, NUDT4, OTC, PAH, PAK5, PAPSS2, PCGF3, PDXDC1, PFKFB2, PFN2, PIGR, PIK3C2G, PLD5, PLEKHG5, PLEKHS1, PLXNB3, PPA1, PPP1R1B, PRKAB1, PRKG1, PTGIS, PTK6, PURG, RAB34, RAB3B, RBM46, REC8, RGS4, RIC8A, RNASE6, RPE65, RPP25, RPS25, SACK1A, SCAMP5, SCGB3A2, SCGN, SCUBE1, SDC2, SERPINA5, SIM1, SLC2A3, SMIM31, SMIM32, SNCA, SPINK1, SPTB, SST, ST3GAL4, ST6GAL2, STRA6, SURF6, TFF2, TMEM116, TMEM169, TNFRSF6B, TNFSF13B, TOX, TPH1, TRH, UBE2E2, UGT2A3, UST, WRN, ZC3H12B, ZNF266, ZNF626
Column: HEP-73-247-s004.xlsx-CBD_vs_PancD_Organoids-ENSG_ID
Caption: GO terms involved in secretion, transport, and metabolic processes (Fig. 4D and Supporting Fig. **S7**)  File S7  Click here for additional data file

Genes (186): ABCB1, ACHE, ACVRL1, ACY3, ADAMTS14, ADARB2, ADCY5, ADRA2A, AGMO, AGT, AKAP19, AP2A2, APLP1, AQP4, ATOSA, ATP13A5, ATP2A3, B3GNT7, BASP1, BCO1, BHLHE41, C1orf122, CALML4, CCDC17, CCL15, CCNA1, CCR1, CD70, CDH17, CDH22, CDX2, CHGA, CHGB, CLDN18, CLRN3, CNR1, CNTNAP3B, CPLX1, CRISP3, CST1, CST2, CST4, CXCL12, CXCL5, CYP3A4, CYP4A11, DDX60, DOC2B, DOHH, EEF1A2, ELK3, ENDOD1, ENPP2, ENPP5, EPHA10, FAM3B, FBLN7, FFAR4, FGD3, FLI1, FMOD, FSIP1, FSTL4, GABRP, GALNT8, GATA4, GATM, GGT6, GJB5, GP2, GPC6, HEPACAM2, HEPH, HLF, HOXB2, HOXB3, HOXB4, HPX, HS3ST1, IFI27, IGSF1, IL1RAPL1, IL33R, INSM1, IRX2, ITGA1, ITIH2, KAZN, KCNJ15, KCNQ4, KLK11, LAMP5, LDHB, LEPR, LGALS1, LGALS4, LHFPL7, LPL, LRAT, LRRC17, LRRC19, LYZ, MCCC1, MCRIP2, MEIS1, MGAM2, MLC1, MS4A8, MT1M, MXRA5, MYO1A, MYO3A, NBR1, NCCRP1, NEURL1, NID2, NKX6-1, NPBWR1, NR2F1, NUDT19, NUDT4, OTC, PAH, PAK5, PAPSS2, PCGF3, PDXDC1, PFKFB2, PFN2, PIGR, PIK3C2G, PLD5, PLEKHG5, PLEKHS1, PLXNB3, PPA1, PPP1R1B, PRKAB1, PRKG1, PTGIS, PTK6, PURG, RAB34, RAB3B, RBM46, REC8, RGS4, RIC8A, RNASE6, RPE65, RPP25, RPS25, SACK1A, SCAMP5, SCGB3A2, SCGN, SCUBE1, SDC2, SERPINA5, SIM1, SLC2A3, SMIM31, SMIM32, SNCA, SPINK1, SPTB, SST, ST3GAL4, ST6GAL2, STRA6, SURF6, TFF2, TMEM116, TMEM169, TNFRSF6B, TNFSF13B, TOX, TPH1, TRH, UBE2E2, UGT2A3, UST, WRN, ZC3H12B, ZNF266, ZNF626
Column: HEP-73-247-s004.xlsx-CBD_vs_PancD_Organoids-Gene_name
Caption: GO terms involved in secretion, transport, and metabolic processes (Fig. 4D and Supporting Fig. **S7**)  File S7  Click here for additional data file

Genes (370): ABCA12, ABCB1, ABCC2, ACE2, ACHE, ACKR2, ADAMTS14, ADAMTS2, ADCY5, AGMO, AKR1C2, ALDH1A2, ALDOB, ALKAL2, ANGPTL2, ANKRD65, AP2A2, APBB1IP, APLP1, ARHGAP23, ARHGDIG, ARK2C, ATP1A3, ATP2A3, ATP7B, B3GNT7, BASP1, BDKRB2, BDNF, BHLHE41, C6, CADPS, CAPN13, CCDC33, CCN2, CCN3, CCNA1, CCRL2, CD1D, CD38, CD5, CDH17, CDH2, CDH5, CDX2, CEACAM3, CEACAM7, CEACAM8, CELSR1, CHGA, CHGB, CHST4, CKMT2, CLDN10, CLDN18, CLIC6, CLMB, CLRN3, CNR1, COL18A1, COL21A1, COL4A3, COL4A4, CRISP3, CSMD2, CST1, CST2, CST4, CYP2S1, CYP4A11, DAPK1, DAPP1, DCLK1, DDX60, DEPDC1B, DOC2B, DPP10, DRAM1, DSC3, DZIP1, ECE1, EEF1A2, ELK3, ELOVL7, EMX2, ENDOD1, ENPP4, ENPP5, ENTPD3, EPB41L3, EPHA4, EPHX4, ERLN, EVI2B, EYA2, F2, FBLN2, FBLN7, FER1L6, FFAR4, FGD5, FGF12, FLI1, FLRT2, FMOD, FOLR1, FRMD3, FRMD4B, FSTL4, FXYD2, FXYD6, FZD1, FZD10, FZD8, GAL3ST2, GALNT12, GAS7, GATM, GGT1, GJA1, GJB5, GLIPR1, GLIS3, GLUD2, GLUL, GOLGA7B, GRAP, HDGFL3, HECW2, HEPACAM2, HEPH, HHLA2, HMX2, HOXB6, HOXC4, HS6ST3, HSD17B11, HSPB1, HUNK, ID2, ID3, ID4, IFI27, IGF1, IGSF1, IL1RAPL1, IL2RG, INPP4B, ISG20, JPH2, KBTBD12, KCND3, KCTD8, KLK11, KLK5, KLK7, KRT81, L3MBTL4, LAMP5, LEPR, LGALS4, LGALS9C, LHFPL7, LMO2, LPAR6, LRAT, LYPD2, LYPD6B, LYZ, MALL, MANEA, MAP7D2, MAPRE3, MCCC1, MEF2C, MEIS1, MFAP5, MGAM2, MID2, MOCS1, MOGAT1, MRLN, MT1F, MT1G, MT1H, MT1M, MUC6, MX2, MXRA5, MYO18A, MYO3A, NALF1, NBR1, NEU4, NEXN, NHERF4, NID2, NKX6-1, NR1I2, NR2F1, NRG2, NUDT19, NUDT4, NUPR1, ORC5, OTC, OTOP3, OTUB2, PAH, PALMD, PALS2, PAPSS2, PCDHA13, PCK1, PCSK1, PDLIM4, PDX1, PDXDC1, PDZD2, PDZRN3, PF4, PFN2, PGBD5, PIGR, PIK3C2G, PKIA, PLA2G2C, PLA2G2F, PLAG1, PLCZ1, PLEKHG4B, PLEKHG5, PLXNB3, PMCH, PNCK, PNLDC1, POC1B-GALNT4, PON3, PPA1, PPBP, PPP1R14D, PPP1R1B, PPP2R2B, PRKAB1, PRKACB, PRKG1, PROX1, PSCA, PTGIS, PTK6, PTK7, PTN, PTPRS, RAB27B, RASA3, RASD2, RASL11A, RBP1, REC8, REG4, RERG, RGS11, RGS4, RHOBTB3, RIMKLB, RPS25, RSPH14, RTN1, RUNDC3B, S100P, S1PR2, SACK1A, SCN8A, SCN9A, SCTR, SEC14L4, SEMA6A, SERPINA5, SERPINA6, SGSH, SH3BP4, SHC1, SHISA6, SIM1, SIMC1, SLAMF7, SLC12A8, SLC15A1, SLC15A3, SLC19A3, SLC26A11, SLC2A1, SLC38A4, SLC38A5, SLC41A2, SLC4A8, SLC52A3, SLC9A4, SLCO3A1, SMIM32, SMPD3, SNAI2, SNN, SORCS2, SOX13, SOX17, SPINK1, SPP1, SPTB, SSPN, SST, ST3GAL4, ST6GAL2, ST6GALNAC1, ST6GALNAC3, ST8SIA3, ST8SIA6, STOM, STOX2, SULT1A3, SULT1A4, SVIP, SYTL2, TBATA, TCN1, TDRD1, TDRD6, TFF2, TFF3, TLR4, TM4SF18, TMEM116, TMEM150B, TMEM151A, TMEM233, TMEM273, TMPRSS13, TNFRSF11B, TNFRSF1B, TNFRSF25, TNFSF11, TNFSF13B, TPH1, TRA2B, TRIB2, TRIM54, TRPS1, TRPV2, TRPV6, TSPAN7, UBE2E2, UBXN10, UGT1A10, ULBP2, UNC93A, UPK3B, USP44, VNN2, VPS13C, VSIG1, VWA2, WASF3, WDR72, WIPF3, WNK2, ZBED2, ZBTB7C, ZHX1-C8orf76, ZNF266, ZNF680
Column: HEP-73-247-s004.xlsx-GBD_vs_PancD_Organoids-ENSG_ID
Caption: GO terms involved in secretion, transport, and metabolic processes (Fig. 4D and Supporting Fig. **S7**)  File S7  Click here for additional data file

Genes (368): ABCA12, ABCB1, ABCC2, ACE2, ACHE, ACKR2, ADAMTS14, ADAMTS2, ADCY5, AGMO, AKR1C2, ALDH1A2, ALDOB, ALKAL2, ANGPTL2, ANKRD65, AP2A2, APBB1IP, APLP1, ARHGAP23, ARHGDIG, ARK2C, ATP1A3, ATP2A3, ATP7B, B3GNT7, BASP1, BDKRB2, BDNF, BHLHE41, C6, CADPS, CAPN13, CCDC33, CCN2, CCNA1, CCRL2, CD1D, CD38, CD5, CDH17, CDH2, CDH5, CDX2, CEACAM3, CEACAM7, CEACAM8, CELSR1, CHGA, CHGB, CHST4, CKMT2, CLDN10, CLDN18, CLIC6, CLMB, CLRN3, CNR1, COL18A1, COL21A1, COL4A3, COL4A4, CRISP3, CSMD2, CST1, CST2, CST4, CYP2S1, CYP4A11, DAPK1, DAPP1, DCLK1, DDX60, DEPDC1B, DOC2B, DPP10, DRAM1, DSC3, DZIP1, ECE1, EEF1A2, ELK3, ELOVL7, EMX2, ENDOD1, ENPP4, ENPP5, ENTPD3, EPB41L3, EPHA4, EPHX4, ERLN, EVI2B, EYA2, F2, FBLN2, FBLN7, FER1L6, FFAR4, FGD5, FGF12, FLI1, FLRT2, FMOD, FOLR1, FRMD3, FRMD4B, FSTL4, FXYD2, FXYD6, FZD1, FZD10, FZD8, GAL3ST2, GALNT12, GAS7, GATM, GGT1, GJA1, GJB5, GLIPR1, GLIS3, GLUD2, GLUL, GOLGA7B, GRAP, HDGFL3, HECW2, HEPACAM2, HEPH, HHLA2, HMX2, HOXB6, HOXC4, HS6ST3, HSD17B11, HSPB1, HUNK, ID2, ID3, ID4, IFI27, IGF1, IGSF1, IL1RAPL1, IL2RG, INPP4B, ISG20, JPH2, KBTBD12, KCND3, KCTD8, KLK11, KLK5, KLK7, KRT81, L3MBTL4, LAMP5, LEPR, LGALS4, LGALS9C, LHFPL7, LMO2, LPAR6, LRAT, LYPD2, LYPD6B, LYZ, MALL, MANEA, MAP7D2, MAPRE3, MCCC1, MEF2C, MEIS1, MFAP5, MGAM2, MID2, MOCS1, MOGAT1, MRLN, MT1F, MT1G, MT1H, MT1M, MUC6, MX2, MXRA5, MYO18A, MYO3A, NALF1, NBR1, NEU4, NEXN, NHERF4, NID2, NKX6-1, NR1I2, NR2F1, NRG2, NUDT19, NUDT4, NUPR1, ORC5, OTC, OTOP3, OTUB2, PAH, PALMD, PAPSS2, PCDHA13, PCK1, PCSK1, PDLIM4, PDX1, PDXDC1, PDZD2, PDZRN3, PF4, PFN2, PGBD5, PIGR, PIK3C2G, PKIA, PLA2G2C, PLA2G2F, PLAG1, PLCZ1, PLEKHG4B, PLEKHG5, PLXNB3, PMCH, PNCK, PNLDC1, POC1B-GALNT4, PON3, PPA1, PPBP, PPP1R14D, PPP1R1B, PPP2R2B, PRKAB1, PRKACB, PRKG1, PROX1, PSCA, PTGIS, PTK6, PTK7, PTN, PTPRS, RAB27B, RASA3, RASD2, RASL11A, RBP1, REC8, REG4, RERG, RGS11, RGS4, RHOBTB3, RIMKLB, RPS25, RSPH14, RTN1, RUNDC3B, S100P, S1PR2, SACK1A, SCN8A, SCN9A, SCTR, SEC14L4, SEMA6A, SERPINA5, SERPINA6, SGSH, SH3BP4, SHC1, SHISA6, SIM1, SIMC1, SLAMF7, SLC12A8, SLC15A1, SLC15A3, SLC19A3, SLC26A11, SLC2A1, SLC38A4, SLC38A5, SLC41A2, SLC4A8, SLC52A3, SLC9A4, SLCO3A1, SMIM32, SMPD3, SNAI2, SNN, SORCS2, SOX13, SOX17, SPINK1, SPP1, SPTB, SSPN, SST, ST3GAL4, ST6GAL2, ST6GALNAC1, ST6GALNAC3, ST8SIA3, ST8SIA6, STOM, STOX2, SULT1A3, SULT1A4, SVIP, SYTL2, TBATA, TCN1, TDRD1, TDRD6, TFF2, TFF3, TLR4, TM4SF18, TMEM116, TMEM150B, TMEM151A, TMEM233, TMEM273, TMPRSS13, TNFRSF11B, TNFRSF1B, TNFRSF25, TNFSF11, TNFSF13B, TPH1, TRA2B, TRIB2, TRIM54, TRPS1, TRPV2, TRPV6, TSPAN7, UBE2E2, UBXN10, UGT1A10, ULBP2, UNC93A, UPK3B, USP44, VNN2, VPS13C, VSIG1, VWA2, WASF3, WDR72, WIPF3, WNK2, ZBED2, ZBTB7C, ZHX1-C8orf76, ZNF266, ZNF680
Column: HEP-73-247-s004.xlsx-GBD_vs_PancD_Organoids-Gene_name
Caption: GO terms involved in secretion, transport, and metabolic processes (Fig. 4D and Supporting Fig. **S7**)  File S7  Click here for additional data file

Paper: PMC8641381 (part 2 of 6)
